Paper: PMC10520073
Gene lists read by software from the paper's tables and supplementary files (Rummagene). Names were converted to human gene symbols, whatever the organism studied; row order is not kept.

Column: 41467_2023_41690_MOESM11_ESM.xlsx-Fig_2c-Unnamed_2
Caption: Source Data
Genes (55): CREB1, CEBPB, ESRRA, TRIM24, E2F6, EP300, NR2F6, PKNOX1, NFIC, BHLHE40, MAFK, CTCF, ZNF143, GABPA, IKZF1, ZBTB40, NRF1, MAX, RFX1, FOSL2, SP1, JUND, TCF7L2, JUN, ARID1B, ZNF316, EGR1, TCF12, ELF1, FOXA1, USF1, FOS, REST, YY1, ZNF24, TEAD4, ATF3, RCOR1, MXI1, ZNF384, ZBTB33, TF, FOXA2, TFAP4, ZEB2, RNF2, MNT, MYC, CREM, E2F1, GATA3, MAZ, TBP, RFX5, MAFF

Column: 41467_2023_41690_MOESM11_ESM.xlsx-Fig_2i-Unnamed_2
Caption: Source Data
Genes (30): GSE1, TBL1XR1, BRD7, ZNF395, DNAJB6, OSGIN1, MBNL2, IRF2, KLF10, AKIRIN2, CSRP1, WNK1, NCOA4, RAN, BAG3, SYNJ2, PLEC, TACC1, PTP4A1, FOXK1, PIGC, PXN, STK24, NINJ1, KAZALD1, TNRC18, CHSY1, KAT2B, CTSB, MYO18A

Column: 41467_2023_41690_MOESM11_ESM.xlsx-Fig_S3b-Unnamed_2
Caption: Source Data
Genes (38): FOXK1, SPRED2, GADD45A, SCLT1, KLF10, PXN, BCR, LPCAT1, WNK1, GSE1, PLEC, VWA8, CTSB, RAN, AKIRIN2, KAZALD1, NINJ1, MBNL2, PFKFB3, IRF2, ABCC1, CHD7, SOX4, TLE3, PTP4A1, CSRP1, CHSY1, PIM1, NCOA3, TACC1, OSGIN1, BAG3, ZNF184, KAT2B, STK24, PTPRJ, UXS1, LDLR

Column: 41467_2023_41690_MOESM11_ESM.xlsx-Fig_S6-Unnamed_2
Caption: Source Data
Genes (55): FOS, ZMYM3, CTCF, E2F1, RFX5, ZNF24, MAFK, ZEB2, ZNF384, NFIC, CEBPB, ZNF316, GATA3, ESRRA, MAX, USF1, YY1, PKNOX1, IKZF1, MXI1, FOXA2, MAFF, REST, ZNF143, EP300, NR2F6, TFAP4, CREB1, FOXA1, ZBTB33, BHLHE40, MYC, CREM, TF, ELF1, MAZ, EGR1, RCOR1, NRF1, JUND, ZEB1, TCF7L2, MNT, E2F6, ARID1B, FOXK2, JUN, TRIM24, RNF2, TEAD4, ZBTB40, SP1, FOSL2, RFX1, ATF3
